Paper: PMC7851109
Gene lists read by software from the paper's tables and supplementary files (Rummagene). Names were converted to human gene symbols, whatever the organism studied; row order is not kept.

Column: 12031_2020_Article_1670.nxml--Gene_symbol
Caption: be further assigned to different functional groups (see also Table 3). For α-CJe (Fig. **2**)  Proteins interacting with an antiserum directed to Campylobacter jejuniAC010442.7AC061705.16AC138969.4ACTR1AADCY5ADRBK1AKT1AL928970.15ANKRD16AP2S1ARHGAP28ARL8AASMTLATF4BTBD2BX890604.9CCDC130CCDC85CCD151CDK2AP2CDKN2CCPEDLL3DOM3ZEF1A2EFSERP29FADDFAM161AFEZF2FSTFSTL3FUSFVT1GDI2GIYD2GPD1GPR173GRAP2GUSBP3HDAC10HINT1HNRNPABHSP90AB1IGFBP7KIF18BKIF5BMAFFMAP1LC3AMAZMINDY3MLLT6MRPL28MRPS11MRPS24NCAN*NCKIPSDNDRG4NFIXNPDC1NUBP2NUDT16PGLSPI4KBPIN1PIP5K1CPITPNM1PLCB2PLXNA2PTBP1PTK7RAB11BRAI1RASD1RASL10ARBFOX3RNF10RP11-706O15.1RPRMRPS27SDC3SELOSEMA3BSEMA6CSLC17A7*SPEF1SREBF1STMN4*STUB1SULT1A1SYT5*TACC2TFPI2THAP10TLCD2TMEM254TOMM40TUBB4UBCUFC1UQCRFS1USP3WASHC1ZMAT2ZNF133ZNF553ZNF692
Genes (94): ACTR1A, ADCY5, AKT1, ANKRD16, AP2S1, ARHGAP28, ARL8A, ASMTL, ATF4, BTBD2, CCDC85C, CD151, CDK2AP2, CDKN2C, CPE, DLL3, DXO, EFS, ERP29, FADD, FAM161A, FEZF2, FST, FSTL3, FUS, GDI2, GPD1, GPR173, GRAP2, GRK2, HDAC10, HINT1, HNRNPAB, HSP90AB1, IGFBP7, KDSR, KIF18B, KIF5B, MAFF, MAP1LC3A, MAZ, MINDY3, MLLT6, MRPL28, MRPS11, MRPS24, NCKIPSD, NDRG4, NFIX, NPDC1, NUBP2, NUDT16, PGLS, PI4KB, PIN1, PIP5K1C, PITPNM1, PLCB2, PLXNA2, PTBP1, PTK7, RAB11B, RAI1, RASD1, RASL10A, RBFOX3, RNF10, RPRM, RPS27, SDC3, SELENOO, SEMA3B, SEMA6C, SLX1B, SPEF1, SREBF1, STUB1, SULT1A1, TACC2, TFPI2, THAP10, TLCD2, TMEM254, TOMM40, UBC, UFC1, UQCRFS1, USP3, WASHC1, YJU2B, ZMAT2, ZNF133, ZNF48, ZNF692
